Source: Rummagene, which extracts columns of genes from supplementary tables. Genes are given as human symbols even where the study used another organism, and not in the table's order.

Genes (6): OSMR NFE2L1 LIFR HIF1A ASIC1 ACTB
Column: mmc1.docx-0-Gene

Paper: PMC11381606
